Source: Rummagene, which extracts columns of genes from supplementary tables. Genes are given as human symbols even where the study used another organism, and not in the table's order.

Genes (20): S100A1 S100A10 S100A11 S100A12 S100A13 S100A14 S100A16 S100A2 S100A3 S100A4 S100A5 S100A6 S100A7 S100A7A S100A8 S100A9 S100B S100G S100P S100Z
Column: BMRI2018-9815806.nxml--S100_family
Caption: patients' smoking status, pathological grades, clinical stages, and different chemotherapeutic treatments. As shown in **Table 1**  Correlation of S100 member expression with smoking status of NSCLC patients. Expression of S100A2, S100A7, S100A8, S100A9, S100A11, and S100A12 correlated with smoking status of NSCLC patients; S100A5, S100A6, S100A13, S100A16, and S100G were associated worse survival in nonsmoking NSCLC patients; and only S100B, but S100A14 and S100P, was associated with better survival in smoking NSCLC patientsS100A1SmokedS100A2S100A3S100A4S100A5S100A6S100A7S100A7AS100A8S100A9S100A10S100A11S100A12S100A13S100A14S100A16S100BS100GS100PS100Z

Paper: PMC5828052
